Source: Rummagene, which extracts columns of genes from supplementary tables. Genes are given as human symbols even where the study used another organism, and not in the table's order.

Genes (19): GABRA1 GABRA2 GABRA3 GABRA4 GABRA5 GABRA6 GABRB1 GABRB2 GABRB3 GABRD GABRE GABRG1 GABRG2 GABRG3 GABRP GABRQ GABRR1 GABRR2 GABRR3
Column: 12967_2024_Article_5387.nxml-Table_1-Gene

Paper: PMC11323400
